Gene lists read by software from the paper's tables and supplementary files (Rummagene). Names were converted to human gene symbols, whatever the organism studied; row order is not kept.

Genes (7): ASXL2, BIRC3, CALR, CBL, BRAF, BCORL1, BCOR
Column: DataSheet_1.docx-0-ASXL1
Caption: Invitrogen DNA Extraction Kit. The mutational hotspots or whole coding regions of 51 genes (**Supplementary Table 1**)  Click here for additional data file

Genes (7): CSMD1, FBXW7, ETV6, EZH2, DNMT3A, ETNK1, CSF3R
Column: DataSheet_1.docx-0-CEBPA
Caption: Invitrogen DNA Extraction Kit. The mutational hotspots or whole coding regions of 51 genes (**Supplementary Table 1**)  Click here for additional data file

Genes (8): IDH2, KRAS, JAK1, IL7R, JAK3, GATA2, IDH1, JAK2
Column: DataSheet_1.docx-0-FLT3
Caption: Invitrogen DNA Extraction Kit. The mutational hotspots or whole coding regions of 51 genes (**Supplementary Table 1**)  Click here for additional data file

Genes (7): PAX5, PHF6, PDGFRA, NRAS, NOTCH1, PDGFRB, NPM1
Column: DataSheet_1.docx-0-MPL
Caption: Invitrogen DNA Extraction Kit. The mutational hotspots or whole coding regions of 51 genes (**Supplementary Table 1**)  Click here for additional data file

Genes (8): SETBP1, RUNX1, SH2B3, SETD2, PTEN, PTPN11, SF3B1, SRSF2
Column: DataSheet_1.docx-0-PIGA
Caption: Invitrogen DNA Extraction Kit. The mutational hotspots or whole coding regions of 51 genes (**Supplementary Table 1**)  Click here for additional data file

Genes (5): TET2, ZRSR2, WT1, TP53, U2AF1
Column: DataSheet_1.docx-0-STAG2
Caption: Invitrogen DNA Extraction Kit. The mutational hotspots or whole coding regions of 51 genes (**Supplementary Table 1**)  Click here for additional data file

Paper: PMC8427751
